Paper: PMC13450034
Gene lists read by software from the paper's tables and supplementary files (Rummagene). Names were converted to human gene symbols, whatever the organism studied; row order is not kept.

Column: peerj-14-21552-s001.xlsx-Sheet_1_-_NanoString_Raw_Data-NanoString_Raw_Data; peerj-14-21552-s002.xlsx-Sheet_1_-_NanoString_Normalized-NanoString_Normalized_Data
Genes (763): CREB3L3, IL6, CC2D1B, GLI3, GNG7, PPARGC1A, IL13, PRMT8, FGF5, GSK3B, PLA2G3, PLA2G2A, PRKAR1B, GTF2H3, PRPF38A, GDF6, PLCB4, BNIP3, SRSF2, PPP3CB, IL6R, CDKN2A, COL6A6, IL7, IFNG, AFDN, EIF4EBP1, FZD3, DDB2, MYB, TLR4, PRDM1, ITGB3, JUN, CCND2, BMP7, GRIN1, FAAP24, ETS2, NODAL, HSPA2, MAPT, IBSP, FZD8, ALKBH3, IL20RB, POLR2J, NSD3, H3C2, PRKACA, TTK, SMAD4, NUMBL, NR4A1, FGF2, CDKN2C, GNAS, FGF14, GPC4, FANCA, RNF43, FUT8, DTX1, HDAC2, INHBA, MMP7, RAF1, LEPR, ARID2, SOCS2, CCNA2, WNT5A, FCF1, RHOA, EFNA2, RELN, ERCC2, H3C8, MDM2, MRM2, NRAS, SPRY2, CACNG6, SUV39H2, TLX1, FEN1, HHEX, CASP3, ALK, PRKDC, RASGRP1, TNFRSF10B, KRAS, CSF2, BIRC3, XPA, DLL4, CXXC4, NFATC1, EGF, BRIP1, AKT3, IL24, IL7R, PTTG2, ZKSCAN5, RBM45, CDKN1B, U2AF1, KMT2C, GRIN2B, IL2RB, TMUB2, HSPB1, MAP3K1, DHX16, FANCB, PIM1, IL19, POLB, PDGFRA, ITGA8, LAMC2, GZMB, PRKACG, FGF21, EDC3, CALML3, PLCE1, ANGPT1, SPRY4, FGF1, LFNG, ITGB7, HHIP, TGFB2, PLA2G5, PLCG2, GAS1, MAP2K6, MPO, MAP3K5, AXIN2, BRCA1, SMC1B, HDAC4, CDKN1A, BRCA2, ZBTB16, DTX4, CSF3, ITGB4, HOXA11, DNAJC14, IL1A, HDAC5, CASP10, FOXL2, MAP2K2, ITGA6, LAMB4, CACNB2, COL24A1, STMN1, MECOM, ITGB8, FOXO4, RASGRP2, COL3A1, PAK3, MET, IL2RA, JAK1, PPARG, SHC3, LAMB3, RET, AKT1, IFNA2, LIFR, CALML5, EFNA3, MYD88, WNT7B, WIF1, TNFRSF10C, RPS27A, IL23R, PROM1, IRS1, NTF3, PDGFA, H2AX, HDAC1, NOTCH2, RASA4, PPP3CC, COL4A4, CACNA2D3, CAPN2, BAD, VPS33B, RB1, WEE1, MPL, IL1RAP, NOTCH3, ACAD9, KDM6A, LAT, CASP7, CLCF1, SFN, GLI1, MTOR, CEBPA, IRAK3, IL10, FLNC, BDNF, RFC4, TLR2, CASP9, ITGB6, CSF1R, TCF7L1, H3-3A, AR, IL15, H3C10, GNG4, PRL, UBE2T, SIX1, ARMH3, WNT3, RIN1, TNC, NASP, MYC, IL1B, PLCB1, ZIC2, CNOT4, MUTYH, BCL2L1, PIK3CA, NF2, MSH6, COL1A2, EP300, TGFB1, CD19, FANCF, GNGT1, BMP8A, SMC3, FGFR3, PHF6, PAX3, JAK2, SFRP4, RASGRF1, WNT6, PPP2CB, BAMBI, DUSP2, LEF1, CBLC, LAMA1, TET2, CDK6, HPGD, SMARCA4, BMPR1B, AMER1, NCOR1, PAX5, TRIM39, SHC4, AKT2, SIN3A, ETV4, CACNG4, CASP12, PDGFC, SOCS1, PLD1, VHL, CACNA2D1, PIK3R5, BMP6, PDGFRB, DUSP4, CACNA1D, CDC25A, IRAK2, FOS, IL23A, CDK4, HDAC11, PRKACB, THBS4, IGF1, TPO, MRPS5, TIAM1, COG7, ITGA2, MSH2, RPS6KA6, LTBP1, HNF1A, PLA1A, CARD11, WT1, ERCC6, FGFR4, ZNF384, XRCC4, IL13RA2, PAK5, FGF12, PRKAR2B, DLL3, CUL1, IL12A, HMGA1, NFKBIA, WNT7A, FGF8, POLE2, MMP9, ARNT2, POLD1, PCNA, PLA2G4C, NTRK1, OSM, PRKCA, ALKBH2, SOX9, CSF3R, TTC31, RFC3, HELLS, COL11A2, PRKCG, FANCG, CACNA1G, IGF1R, CHAD, PRKAA2, CCND1, IL12RB2, TCL1B, NFKB1, PBX3, CDKN1C, VEGFD, SKP1, MAP3K13, HMGA2, FGF18, KIT, SMAD2, CACNA1C, SP1, MAP3K8, CDC14A, BMP4, CRLF2, SYK, NBN, FANCE, LEFTY2, FGF19, CDC7, TLK2, SAP130, IDH2, NOG, NUPR1, SFRP2, B2M, CHEK1, INHBB, COL2A1, SMC1A, COL11A1, COMP, NF1, CDC6, PIAS1, EFNA1, IKBKG, IL22RA1, IL1R2, ERBB2, FBXW7, PPP2R2B, LAMC3, FN1, LRP2, MLH1, ETV1, COL27A1, EPOR, MAP3K20, NOS3, DUSP8, PCK1, DTX3, FUBP1, GADD45A, KMT2D, IDH1, CCNE1, PML, RAD50, USP39, NGFR, FLT3, TNFSF10, WNT5B, CREB5, SSX1, CTNNB1, IL11, NUBP1, COL5A1, GRIN2A, RAD52, MED12, FZD7, COL4A6, STAT4, RUNX1T1, ERCC3, TNR, PKMYT1, RPA3, AMMECR1L, MYCN, PTPN5, GPATCH3, RASAL1, IFNA17, SETBP1, E2F1, BMP2, PLA2G4F, IL20RA, DNMT1, ACVR1C, DLL1, FOSL1, IL5RA, RBX1, SLC4A1AP, FGF13, CDK2, DUSP10, TP53, NTHL1, MAPK12, MCM7, WNT2, PRKAR2A, PIK3R4, PRKCB, ATR, IGFBP3, HSPA6, PLA2G10, PLA2G4E, ID1, CDKN2B, NSD2, NKD1, SOST, PLAT, GATA1, BCL2, PAX8, ZBTB32, MAP2K4, IFNA7, TNFRSF10A, ITGA9, FGF6, GATA3, SPOP, CNOT10, TSHR, CHUK, KDM5C, NFKBIZ, RAC3, JAK3, SPP1, CAMK2B, COL4A5, FGFR1, FANCC, PBRM1, PPP3CA, CDKN2D, SGK2, PLAU, CHEK2, FASLG, CCNO, JAG2, PGF, CASP8, HOXA10, TMPRSS2, LIG4, GRB2, FGF4, PPP3R2, MAML2, CCNE2, SMAD9, PDGFD, WNT10B, BID, PIK3CD, PTEN, CCNA1, MAPK8, FGF22, IL11RA, MAPK3, MMP3, APH1B, GNA11, DDIT3, RRAS2, LAMA3, E2F5, STAT1, FGFR2, LIF, NOL7, PRLR, DDIT4, FLNA, ZNF346, DDX50, EPO, RXRG, DAXX, JAG1, NPM2, ATRX, PPP2R2C, HDAC6, MAP3K14, SFRP1, SOX17, FAS, NTRK2, DUSP5, TFDP1, PIK3CB, CDC14B, NSD1, CYLD, PPP3R1, CCNB1, SIRT4, TNN, FGF11, GNG12, ID4, APC, GADD45B, CDC25C, FST, NGF, FGF16, AGK, MAPK8IP2, HSPA1A, CACNA1E, COL1A1, RAC2, DUSP6, CD14, CIC, RPS6KA5, PIK3R3, LEFTY1, MCM4, WNT16, POLR2H, CCNB3, SMARCB1, PIK3R1, HOXA9, SKP2, TSPAN7, FANCL, MAPK1, POLR2D, TNFAIP3, ACVR2A, NOTCH1, CACNG1, FGF9, EPHA2, TNF, ARID1A, SMO, FGF23, WNT4, BMP5, PPP2R1A, CREBBP, PITX2, PIK3R2, ASXL1, STAT3, CXCL8, FLT1, TRAF7, BAX, MLLT3, CDH1, IL1R1, UBB, ITGA3, HES5, IKBKB, HDAC10, ID2, RELA, KLF4, PRKX, IL22RA2, CD40, CACNB3, CREB3L1, PTPN11, CACNA1H, TGFB3, TGFBR2, HSP90B1, HES1, MAPK9, MTMR14, TNFRSF10D, ATM, SHC2, GATA2, DNMT3A, VEGFA, GRIA3, RASGRF2, MAD2L2, THBS1, THEM4, FGF7, ARID1B, PLA2G4A, CACNB4, MGMT, ABL1, SMAD3, LAMA5, MAPK10, BIRC7, SETD2, WNT11, NFE2L2, BCOR, SHC1, CCND3, FGF3, CACNA2D4, SPRY1, COL5A2, CALML6, EZH2, FGF10, TBL1XR1, MNAT1, MEN1, POLD4, SF3A3, TSLP, MAPK8IP1, EFNA5, FZD9, EIF2B4, H3-5, TSC1, CBL, IL3RA, PTCRA, ENDOG, RAD51, CEBPE, WNT10A, CDC25B, CCR7, BAIAP3, HGF, GHR, KAT2B, HDAC3, STK11, MCM5, ETV7, MFNG, RUNX1, BRAF, HRAS, MAP3K12, KITLG, COL4A3, MAP2K1, RAC1, PTCH1, AXIN1, GADD45G, PDGFB, NR4A3, PBX1, CACNA2D2, SOCS3, FZD2, PIK3CG, AMH, STAG2, FGF20, RAD21, UTY, FZD10, BAP1, IL12B, ACVR1B, ZNF143, ITGA7, WNT2B, GNAQ, TCF3, MCM2, VEGFC, SF3B1, NPM1, LEP, CNTFR, PTPRR, FGF17, ZC3H14, EYA1, BCL2A1, CREB3L4, IL3, EGFR
